Paper: PMC9987113
Gene lists read by software from the paper's tables and supplementary files (Rummagene). Names were converted to human gene symbols, whatever the organism studied; row order is not kept.

Column: 40164_2023_Article_391.nxml--Cluster_4
Caption: control, a total of 39,288 effective cells and an average of approximately 2 × **1**  The top 5 DEGs of 18 clustersC1QAFCGR3ALINC02432ZNF703CALML4
Genes (5): CD300E CLEC7A GPBAR1 MAFB SLC7A7

Column: 40164_2023_Article_391.nxml--Cluster_5
Caption: control, a total of 39,288 effective cells and an average of approximately 2 × **1**  The top 5 DEGs of 18 clustersC1QAFCGR3ALINC02432ZNF703CALML4
Genes (5): CDA PLBD1 S100A12 S100A8 S100A9

Column: 40164_2023_Article_391.nxml--Cluster_6
Caption: control, a total of 39,288 effective cells and an average of approximately 2 × **1**  The top 5 DEGs of 18 clustersC1QAFCGR3ALINC02432ZNF703CALML4
Genes (5): AURKB GTSE1 HMMR TOP2A UBE2C

Column: 40164_2023_Article_391.nxml--Cluster_7
Caption: control, a total of 39,288 effective cells and an average of approximately 2 × **1**  The top 5 DEGs of 18 clustersC1QAFCGR3ALINC02432ZNF703CALML4
Genes (5): AHSP ANK1 APOC1 HBB KCNH2

Column: 40164_2023_Article_391.nxml--Cluster_8
Caption: control, a total of 39,288 effective cells and an average of approximately 2 × **1**  The top 5 DEGs of 18 clustersC1QAFCGR3ALINC02432ZNF703CALML4
Genes (5): FCRL6 FGFBP2 GZMB KLRD1 S1PR5

Column: 40164_2023_Article_391.nxml--Cluster_9
Caption: control, a total of 39,288 effective cells and an average of approximately 2 × **1**  The top 5 DEGs of 18 clustersC1QAFCGR3ALINC02432ZNF703CALML4
Genes (5): CDC45 CDC6 GINS2 MCM10 UHRF1

Column: 40164_2023_Article_391.nxml--Cluster_10
Caption: control, a total of 39,288 effective cells and an average of approximately 2 × **1**  The top 5 DEGs of 18 clustersC1QAFCGR3ALINC02432ZNF703CALML4
Genes (5): CAMK4 CCR7 IL7R MAL TCF7

Column: 40164_2023_Article_391.nxml--Cluster_11
Caption: control, a total of 39,288 effective cells and an average of approximately 2 × **1**  The top 5 DEGs of 18 clustersC1QAFCGR3ALINC02432ZNF703CALML4
Genes (5): ACY3 CD1C FCER1A NDRG2 PKIB

Column: 40164_2023_Article_391.nxml--Cluster_14
Caption: control, a total of 39,288 effective cells and an average of approximately 2 × **1**  The top 5 DEGs of 18 clustersC1QAFCGR3ALINC02432ZNF703CALML4
Genes (5): HEXIM1 LAT LMNA PTGS1 RAB27B

Column: 40164_2023_391_MOESM3_ESM.xlsx-Sheet1-Unnamed_1; 40164_2023_391_MOESM3_ESM.xlsx-Sheet1-Unnamed_2
Caption: the cluster according to the gene expression cutoff of log2FC > 2 (Additional file **3**)  Additional file 3:Table S2. The top 76 up-regulated genes of cluster 12 (log2FC > 2)
Genes (69): ADAM10 ADGRE2 AGPAT5 ANKRD28 ANKRD44 ARHGAP15 ARID1B ARMC8 ATG16L2 ATP8B4 BAZ2B CCNH CD34 CD38 CD46 CD96 CHD9 CIITA CNST DOCK8 DPYD ELMO1 ERG EXOC4 FAM13B FCHSD2 FLT3 FNDC3B FOXP1 FRYL HEXA HGF IKZF2 ITGA4 ITPR2 KDM5B KIT MACF1 MANBA MCTP2 MDM4 MSI2 NKTR PKN2 PLAGL1 PROM1 RNF149 RNPC3 RUNX1 SDCCAG8 SPG7 SRPRA SSBP2 SSH2 SUCNR1 TBXAS1 TM7SF3 TRA2A TTC17 TUT4 USP15 UVRAG WDFY2 ZBTB20 ZEB2 ZMYM2 ZNF292 ZNF385D ZNF431

Column: 40164_2023_391_MOESM4_ESM.xlsx-Sheet1-Table_S3_The_common_genes_significantly_upregulated_in_five_NK-AML_M4_M5_patients_log2FC_1_and_q_0_05
Caption: We next performed differential expression analysis between each NK-AML (M**4**)  Additional file 4:Table S3. The common genes significantly upregulated in five NK-AML(M4/M5) patients (log2FC > 1 and q < 0.05)
Genes (99): ADGRE2 ALCAM ALDH3B1 ANKRD28 ARMH1 ARSD ASPH ATP8B4 BAHCC1 BAZ2B BRI3BP CASP2 CCDC88A CD33 CD84 CDK2AP1 CDK6 CDKN2A CEBPA CERS6 CFAP119 CTSA DDX42 DOK3 EGFL7 ERLIN1 ETV6 FABP5 FAH FES FLT3 GALNT1 GALNT7 GAPT GNA15 GNAQ GOLIM4 H2BC12 HDGF HHEX HNRNPAB IDH1 IFTAP IGF2BP2 IGFBP7 IL18 IRF2BP2 KDM5B LAT2 LMO2 LOC102724023 LPCAT2 LTC4S LYL1 MACROH2A1 MAFG MAN2A2 MBOAT7 MGLL MGST1 MIS18BP1 MLXIP MPO MT-ND4 MYB MYO15B NFE2 NREP NUCB2 NUDT3 ORAI3 P2RX1 PABPN1 PAN3 PCLAF PIGM PLAGL1 POLR2J3 PRSS57 PTEN PYGL QTGAL RCN1 RNF220 RNF24 S100Z SLC12A6 SLC40A1 SLC44A1 SMIM3 SPART SPINK2 ST3GAL4 SUZ12 TASL TENT5A TFEC TOP2B ZNF185
